Paper: PMC3766266 (part 1 of 105)
Gene lists read by software from the paper's tables and supplementary files (Rummagene). Names were converted to human gene symbols, whatever the organism studied; row order is not kept.

Column: 1476-4598-12-70-S2.xlsx-DePreter_12_Up-Gene_ID
Caption: in two separate data sets (data set 1, n = 14, and data set **2**)  Additional file 2SAM results. The table presents the 1000 most significant genes in each direction from the SAM analyses of four data sets: 1 (DePreter), 2 (McArdleWilzén), 3 (Wang) and 4 (Versteeg). In addition, the SAMintersect gene lists are also presented (named DePreterMcArdleWilzén). Comparisons are named ′12′, ′13′, ′14′, ′23′ etc. corresponding to r2 versus r1, r3 versus r1, r4 versus r1, r3 versus r2, respectively. Directions of differential expressions are referred to as “up” and “down”  Click here for file
Genes (949): AAR2, AATF, ABCA3, ABCC1, ABCE1, ABCF1, ABRAXAS2, ACACB, ACTR1A, ADAT1, ADCYAP1, ADD2, ADGRF5, ADGRG1, ADNP, ADNP2, ADO, ADSL, AEBP1, AFF1, AFG2B, AFTPH, AGAP1, AGBL5, AGO1, AGPAT1, AGTPBP1, AHCY, AIMP1, AKAP1, AKAP11, AKAP8, AKAP9, ALAS1, ALG8, ALK, ALMS1, AMT, ANGEL2, ANKRD12, ANKRD17, ANKRD28, ANKRD49, ANP32A, ANP32B, ANP32E, AP1G1, AP3S2, APEH, API5, APTX, AQR, ARFGAP3, ARFIP1, ARHGAP17, ARHGAP19, ARHGEF10, ARHGEF18, ARHGEF28, ARHGEF7, ARID1A, ARIH1, ARIH2, ASAP2, ASCC2, ASCC3, ASPM, ASXL2, ATAT1, ATF7IP, ATG3, ATG5, ATIC, ATP10D, ATP13A3, ATP2C1, ATRN, AURKA, BACH2, BAP1, BARD1, BAZ1B, BBS9, BCCIP, BCL11B, BCL7B, BCLAF1, BDH2, BFAR, BICD2, BICRAL, BIRC5, BLM, BPTF, BRAP, BRCA1, BRD3, BRD4, BRD7, BRMS1, BTAF1, BUB1B, BUB3, BUD23, BZW2, C1R, C1orf21, C2orf68, C7, CAAP1, CAD, CAND2, CANT1, CARS2, CASP8AP2, CBFA2T2, CBLB, CBR4, CBX5, CCNA2, CCNB1, CCND1, CCT6A, CD320, CDC20, CDC23, CDC25A, CDC25B, CDC40, CDC42EP3, CDH11, CDH4, CDK12, CDK13, CDKN1A, CDKN3, CDT1, CEBPZ, CENPA, CENPF, CENPU, CEP192, CEP63, CERK, CFDP1, CFH, CHCHD3, CHD4, CHD7, CHD9, CHERP, CHMP2A, CHN2, CIAPIN1, CKAP2, CKB, CKS2, CLIP2, CLNS1A, CLP1, CLPX, CNOT1, CNOT4, CNOT8, CNPY3, COA1, COG2, COG5, COIL, COPB2, COQ9, CREBBP, CRH, CRK, CRKL, CRNKL1, CSE1L, CSNK2A1, CSNK2A2, CTCF, CTDSPL, CTNNAL1, CTR9, DARS1, DCHS1, DCK, DCP1A, DCX, DDX19A, DDX21, DDX39A, DDX46, DDX50, DDX56, DESI2, DET1, DHFR, DHX29, DICER1, DIS3, DLC1, DLGAP2, DLGAP5, DLK1, DNAAF5, DNAJC9, DNMT1, DNTTIP2, DPEP3, DPM1, DPP8, DRC9, DROSHA, DSCC1, DSE, DSTN, DTL, DUSP11, DZIP3, E2F6, EBAG9, ECI1, ECT2, EEF1A2, EFNA5, EFNB2, EIF2AK2, EIF3A, EIF3B, EIF3J, EIF3M, EIF4EBP2, EIF4ENIF1, EIF4H, EIF5B, ELMO2, ENDOG, ENG, ENOX1, EP300, EP400, ESF1, ESPL1, ESYT1, ETHE1, EWSR1, EXD2, EXOC1, EXOSC10, EXOSC2, EYA1, EYA4, EZH2, EZR, FAF1, FAIM, FAM117A, FAM120A, FAM168B, FAM50B, FANCI, FASTKD3, FBL, FBXL12, FBXL7, FBXO5, FEN1, FGF9, FKBP11, FKBP1A, FLAD1, FMR1, FOXM1, FOXN3, FRYL, FRZB, FTSJ3, FYN, FZD5, G0S2, G3BP1, G3BP2, GALNT6, GAPVD1, GATA6, GATAD1, GATB, GBE1, GCC2, GCN1, GEM, GGCT, GINS1, GMNN, GMPS, GNPAT, GOLGB1, GOLPH3L, GON4L, GPATCH1, GPSM2, GREB1, GRK5, GRSF1, GSE1, GSN, GSPT1, GTF3C1, GTF3C2, GTF3C3, GUSB, H2AC6, H2AZ2, H2BC12, H2BC5, HAND1, HARS2, HDAC4, HDAC5, HDDC2, HDLBP, HELZ, HERC1, HERC2, HIC2, HIRA, HLTF, HMG20B, HMGA1, HMGB2, HMGXB4, HNRNPA3, HNRNPD, HNRNPU, HNRNPUL1, HS2ST1, HSD17B10, HSPA14, HSPA2, IARS1, ICA1, ID4, IFT38, IFT57, IGF2, IGF2BP3, IKBKB, ILF3, IMPDH2, ING1, INSM1, INTS1, INTS12, INTS15, INTS9, IPO5, IPO9, IQCE, IRF3, IRF7, ISG20L2, ISYNA1, JADE1, JAG1, JARID2, KAT6A, KAT6B, KCNB1, KCND2, KCNK3, KCNQ2, KDM3A, KDM3B, KDM5B, KDM7A, KEAP1, KHDC4, KHDRBS1, KIF11, KIF14, KIF15, KIF18B, KIF20A, KIF2C, KIF3B, KIF4A, KLF10, KPNA1, KPNA6, KRCC1, KRIT1, LAMB2, LAP3, LARP7, LAS1L, LBH, LBR, LCMT2, LHFPL6, LIG1, LIPT1, LMAN2L, LONP1, LONP2, LRBA, LRPPRC, LSM1, LSM14A, LSM2, LSM5, LTBP3, LTN1, LUC7L2, LUM, LYSET, LZTFL1, LZTS1, MAB21L2, MAD1L1, MAD2L1, MAGEA10, MAK16, MAML1, MAP3K5, MAP3K7, MARCHF8, MARK3, MAU2, MBD4, MCCC1, MCM2, MCM3, MCM3AP, MCM5, MCM7, MDC1, MDN1, MEAK7, MED1, MED13, MEF2C, MEGF9, MEIS2, MELK, MEN1, MEPCE, METTL13, MFAP1, MFAP3, MICALL1, MICU1, MIEF1, MIS12, MIS18A, MKKS, MKNK2, MLXIP, MORC2, MPHOSPH10, MPHOSPH9, MRPL18, MRPL3, MRPL40, MRPL9, MRPS10, MRPS15, MRPS17, MRPS2, MRPS27, MRPS30, MRTFB, MSH2, MTA1, MTF2, MTIF2, MTMR3, MYD88, MYT1, N4BP2L2, NAA16, NAB1, NACAD, NAGPA, NAP1L1, NASP, NCAPD3, NCAPG2, NCBP2, NCOA1, NCOR1, NDC80, NEK2, NEK3, NELFB, NELFCD, NELL1, NEMP1, NF2, NFATC2IP, NFIB, NID1, NIPBL, NKIRAS2, NME7, NOC3L, NOL9, NOLC1, NOP53, NOSIP, NPC1, NPTX2, NPY2R, NR1D2, NUDT21, NUP107, NUP153, NUP155, NUP205, NUP37, NUP42, NUP43, NUP50, NUP54, NUP85, NUP93, NUSAP1, OARD1, OBI1, ODC1, ORC5, OXA1L, OXSR1, PABPC4, PACS2, PAGR1, PAICS, PAK2, PAK5, PANK2, PARL, PARP1, PARP12, PBK, PCBP1, PCDH17, PCLAF, PCM1, PCNA, PCYOX1L, PDCD11, PDE9A, PDHA1, PDIA6, PDLIM5, PDS5B, PDSS2, PELI1, PEX6, PEX7, PFAS, PFN1, PHB2, PHF2, PHF20, PHIP, PHKB, PHKG2, PI4K2A, PIBF1, PIDD1, PIK3CD, PIK3R3, PIK3R4, PIMREG, PIN4, PKM, PKNOX1, PLCB1, PLCB4, PLTP, PLXNB2, PMM2, PMS1, PODXL, POGK, POLD1, POLD2, POLR1D, POLR1E, POLR2C, POLR3B, POLR3C, POLR3E, POLRMT, POU2F1, PPL, PPME1, PPP1R11, PPP1R12A, PPP2R3C, PPP2R5E, PPP6C, PPRC1, PRAME, PRC1, PRDX3, PRIM1, PRKD2, PRKD3, PRMT5, PRPF31, PRPF4, PRRC2B, PSME4, PSMF1, PTBP1, PTCH1, PTGIS, PTTG1, PUM2, PURA, PUS7, QRICH1, QRSL1, R3HDM1, RAB11FIP2, RAB22A, RAB7A, RAB8A, RACGAP1, RAD23B, RAD50, RAD51C, RAF1, RALGAPB, RANBP2, RB1, RBBP6, RBBP8, RBCK1, RBM10, RBM15B, RBM26, RBM3, RBM42, RBM8A, REC8, RFC4, RFC5, RHOBTB1, RHOBTB3, RMC1, RMND1, RNASEH1, RNASEH2A, RNF111, RNF138, RNF24, RNF40, RNF7, RNMT, RO60, RPA2, RPA3, RPIA, RPL28, RPL4, RPP14, RPS21, RPS6KA2, RRM2, RRN3, RRP1B, RUNX3, RUVBL1, SAC3D1, SACS, SAE1, SAP30, SART1, SCO2, SEC16A, SEC23B, SEC24B, SEC24C, SEC31A, SEC61G, SECISBP2, SEH1L, SEMA3E, SENP5, SENP6, SERPINA5, SET, SETBP1, SETD5, SETX, SF3A1, SF3A3, SF3B3, SGPL1, SHLD2, SHQ1, SIRT7, SKP2, SLC18A2, SLC25A13, SLC25A46, SLC2A1, SLC30A5, SLC35D1, SLC38A10, SLC39A14, SLC43A3, SLC4A1AP, SLC5A6, SLC7A1, SLC7A6, SLTM, SMAP1, SMARCA4, SMARCA5, SMARCC1, SMARCC2, SMC1A, SMC3, SMC4, SMC6, SMG7, SMS, SNRPB2, SNTB2, SNW1, SNX1, SOCS2, SOCS5, SORBS1, SOS1, SP3, SPAG5, SPATA2, SPECC1L, SPEN, SPG11, SPRED2, SPTSSA, SRM, SRP72, SRPK1, SRRD, SRRT, SS18L1, SSRP1, ST13, ST6GAL1, STAMBP, STAU1, STK17A, STK39, STOML2, STYXL1, SUCLA2, SUPT16H, SUPT6H, SUPV3L1, SUV39H1, SVIL, SYNCRIP, SYNE2, SYNE3, TACC3, TAF2, TAF4, TAF5, TBC1D16, TBC1D2B, TBC1D30, TBC1D31, TBL1X, TBP, TBPL1, TBX2, TCF12, TCTN3, TDRD12, TECR, TEX10, TFB2M, TFDP1, TFIP11, TG, THAP12, THOC7, TIAM1, TIMELESS, TK1, TM9SF3, TMEM131L, TMEM186, TMEM204, TMEM222, TMEM243, TMEM43, TMEM45A, TMPO, TMT1A, TMX1, TNC, TNIP1, TNKS2, TNPO1, TOP1, TOP2A, TOP2B, TOPBP1, TOR1AIP1, TOX, TPD52, TPR, TPRKB, TPX2, TRAPPC12, TRIB3, TRIM27, TRIM28, TRIP13, TRIP4, TRRAP, TSC2, TSLIG3A, TST, TTF1, TTI1, TTI2, TTLL5, TUBGCP2, TUBGCP3, TUFM, TUG1, TULP3, TUT7, TXNL4B, TYMS, TYW1, U2SURP, UBA1, UBAC1, UBAP2, UBE2C, UBE3A, UBE3C, UBE4A, UBE4B, UBP1, UBR2, UBR4, UBR7, UBXN1, UCHL3, UFSP2, UGGT2, UGP2, UNC13B, UPF2, UQCR10, URI1, UROS, USE1, USP1, USP13, USP16, USP3, UTP14C, UVRAG, UXT, VARS1, VEGFB, VEZF1, VKORC1, VPS13B, VPS16, VPS54, VRK1, WAPL, WBP1L, WDR26, WDR74, WIPF2, XCL1, XKR8, XPO1, XYLT1, YEATS2, YKT6, YLPM1, YPEL1, YRDC, YTHDF1, YTHDF2, ZBTB1, ZBTB11, ZBTB35, ZC3H13, ZC3H4, ZC3HAV1, ZCCHC14, ZDHHC3, ZFHX3, ZFHX4, ZFPM2, ZGPAT, ZKSCAN1, ZKSCAN7, ZMIZ1, ZMYM2, ZMYND8, ZNF106, ZNF12, ZNF133, ZNF142, ZNF180, ZNF23, ZNF239, ZNF24, ZNF266, ZNF274, ZNF277, ZNF281, ZNF292, ZNF302, ZNF304, ZNF318, ZNF324, ZNF329, ZNF395, ZNF432, ZNF44, ZNF45, ZNF473, ZNF532, ZNF544, ZNF573, ZNF606, ZNF629, ZNF764, ZNF91, ZWILCH, ZWINT, ZZEF1

Column: 1476-4598-12-70-S2.xlsx-DePreter_13_Up-Gene_ID
Genes (946): AAAS, ABCB6, ABCB7, ABCC1, ABCC4, ABCE1, ABLIM1, ACP1, ACP6, ACTR5, ACY1, ADAMTS3, ADGRA3, ADISSP, ADK, AFG2B, AGBL5, AHCTF1, AHCY, AHSA1, AIMP1, AIMP2, AKAP1, AKAP8, AKR1C3, ALDH18A1, ALG8, ALG9, ALK, ALMS1, AMH, ANAPC1, ANP32A, ANP32B, ANTKMT, AP2S1, APEH, APEX1, APRT, ARAP1, ARHGAP19, ARHGAP32, ARHGEF10, ARHGEF7, ASB6, ASCL1, ASPH, ASPHD1, ASPM, ASS1, ATIC, ATP10D, ATP13A1, ATP5MC1, ATP5MC2, ATXN3, AURKA, AURKB, B4GALT3, BACE2, BAMBI, BARD1, BCCIP, BCKDHA, BCKDK, BCLAF1, BEGAIN, BFAR, BID, BIRC5, BLM, BMS1, BOP1, BRCA1, BRD3, BRD9, BRPF1, BSG, BUB1B, BYSL, BZW2, C19orf53, C1orf21, C2CD2, C2orf68, CACTIN, CAD, CAMKK2, CAMKV, CARM1, CARS2, CBR1, CBS, CCDC22, CCDC51, CCDC85B, CCNA2, CCNB1, CCNB1IP1, CCNB2, CCNE1, CCNF, CCT3, CCT4, CCT5, CCT7, CD248, CD320, CDC20, CDC25A, CDC25B, CDC42EP3, CDC45, CDCA4, CDIP1, CDK10, CDK16, CDK5RAP1, CDKN3, CDT1, CDV3, CEBPZ, CELF1, CENPA, CENPF, CENPM, CENPN, CENPU, CEP192, CERK, CFAP298, CHAF1A, CHD4, CHEK1, CKAP2, CKAP4, CKB, CKS1B, CKS2, CLK2, CLN3, CLNS1A, CLP1, CNIH4, CNOT1, CNPY3, COMMD4, COPB2, COQ3, COQ8A, COX15, COX8A, CS, CSE1L, CSK, CSNK2A1, CSNK2A2, CSRP2, CSTF1, CTDSPL, CTNNAL1, CUTA, CUX2, CXXC1, CYFIP1, CYP2E1, DAG1, DCHS1, DCPS, DCTD, DCTPP1, DCXR, DDX1, DDX10, DDX11, DDX21, DDX23, DDX27, DDX39A, DDX46, DDX49, DDX54, DDX56, DET1, DGKZ, DHCR7, DHFR, DIAPH1, DIMT1, DKC1, DLGAP4, DLGAP5, DNAAF5, DNAJC2, DNAJC9, DNMT1, DPAGT1, DPH2, DSCC1, DTL, DUSP4, DUT, E2F1, E2F3, EBP, ECD, ECI1, ECT2, EED, EFS, EGLN2, EHMT2, EIF2B2, EIF2S1, EIF2S2, EIF3B, EIF3E, EIF3F, EIF3H, EIF3J, EIF4A1, EIF4EBP1, EIF4EBP2, EIF4G1, ELOC, EMC9, EMILIN1, EML3, EMP3, ENDOG, ENG, ENO1, ENO3, ENTR1, ENTREP3, ENY2, EPRS1, ERCC1, ERLIN1, ERP44, ESF1, ESPL1, ETF1, ETHE1, ETV1, EWSR1, EXO1, EXOSC5, EXOSC8, EXOSC9, F12, FABP6, FAH, FAM162A, FAM20B, FANCI, FARP1, FARS2, FARSA, FASTKD4, FBL, FBP1, FBXO17, FBXO5, FDX1, FDXR, FEN1, FERMT2, FEV, FEZ1, FGFR1, FIP1L1, FJX1, FKBP11, FKBP4, FKBPL, FLAD1, FOXC1, FOXK2, FOXM1, FTSJ1, FUS, FZD2, G0S2, GAL, GAPDH, GAR1, GART, GATAD2A, GCAT, GCHFR, GCN1, GDAP1L1, GEMIN4, GEMIN6, GFUS, GGCT, GINS1, GINS2, GLA, GMDS, GMEB2, GMNN, GMPS, GNG4, GOLIM4, GOT2, GPAA1, GPN3, GRPEL1, GSPT1, GSTO1, GTF2E2, GTF3C2, GTF3C3, GTPBP1, GTPBP4, GTPBP6, GTSE1, GUSB, H1-0, H1-10, H1-3, H2AC6, H2AX, HAUS4, HAX1, HCCS, HCFC1, HDAC4, HDGF, HDHD5, HDLBP, HEMK1, HGS, HIRIP3, HK2, HMBS, HMG20B, HMGA1, HMGB2, HMGB3, HMGN1, HMMR, HNRNPA0, HNRNPD, HNRNPF, HNRNPH3, HNRNPU, HNRNPUL1, HOXD11, HOXD3, HOXD4, HOXD9, HSD17B8, HSP90B1, HSPA14, HSPA4, HSPBP1, HSPD1, HSPE1, IARS1, ICA1, IDH2, IDH3B, IFRD2, IFT122, IGF2, IGFBP2, ILF3, IMP4, IMPA2, IMPDH2, ING1, ING2, INTS1, INTS12, IPO4, IPO5, IRAK1, ISG15, JMJD4, KAT6B, KATNB1, KCNQ2, KIAA0586, KIF11, KIF14, KIF15, KIF18B, KIF20A, KIF22, KIF2C, KIF4A, KIFC1, KLHDC4, KMT2A, KRI1, KRT18, LAMA5, LAPTM4B, LARS2, LAS1L, LBR, LDHA, LDHB, LGTN, LIMCH1, LIPT1, LMNB2, LMO3, LOXL1, LRFN4, LRP3, LRPPRC, LRRC59, LSM2, LSM3, LTA4H, LTBP3, LYRM4, MACROD1, MACROH2A2, MAD2L1, MAK16, MANF, MAOB, MAPK12, MAPRE1, MBD4, MCCC1, MCCC2, MCM2, MCM3, MCM4, MCM5, MCM6, MCM7, MCTS1, MDC1, MDK, MED1, MED12, MED15, MED28, MELK, MEPCE, METAP1, METTL1, METTL13, METTL18, METTL25B, MFAP2, MIS18A, MKI67, MLST8, MMP2, MORC2, MPHOSPH9, MPST, MRGBP, MRPL11, MRPL12, MRPL16, MRPL18, MRPL23, MRPL3, MRPL39, MRPL4, MRPL42, MRPL46, MRPL57, MRPL9, MRPS16, MRPS17, MRPS18A, MRPS2, MRPS22, MRPS27, MRPS30, MRPS31, MRPS34, MRPS35, MSRB1, MT2A, MTA1, MTCH2, MTFR1, MTHFD1, MTHFD2, MTX1, MYBL2, MYCN, MYH10, MZF1, NAA15, NAB2, NAGPA, NAP1L1, NAT10, NBL1, NCAN, NCAPD3, NCAPG, NCBP2, NCKIPSD, NDC80, NDUFA9, NDUFAF3, NDUFAF4, NEK2, NELFA, NEMP1, NFIB, NFRKB, NHLH2, NHP2, NIT2, NME4, NME7, NMU, NOC3L, NOL6, NOLC1, NOP14, NOP16, NOP53, NPM1, NPRL2, NPRL3, NPTX2, NRIP1, NSD2, NSDHL, NSMAF, NTAQ1, NTHL1, NUBP2, NUDT1, NUDT15, NUDT21, NUFIP1, NUP107, NUP155, NUP188, NUP205, NUP210, NUP37, NUP50, NUP62, NUP85, NUP93, NUSAP1, NXT1, ODC1, OGDHL, OGFOD2, OGFR, ORC6, P2RX5, P3H4, PA2G4, PAAF1, PABPC1, PABPC3, PACS2, PAGR1, PAICS, PAPOLA, PARL, PARP1, PARP16, PBK, PC, PCBP2, PCCB, PCLAF, PCM1, PCOLCE, PDCD11, PDCD6IP, PDGFRA, PDHA1, PDIA5, PDPK1, PDZRN3, PES1, PFAS, PFDN4, PFKL, PFKP, PFN1, PGK1, PHB1, PHB2, PHGDH, PIDD1, PIEZO1, PIH1D1, PIMREG, PITPNC1, PKM, PKMYT1, PLCG1, PLCXD1, PMM2, PMPCA, PNKP, POGLUT1, POGLUT2, POLA2, POLD1, POLD2, POLR1D, POLR1E, POLR2C, POLR2H, POLR3D, POLR3E, POPDC3, PPA1, PPA2, PPAN, PPAT, PPEF1, PPIF, PPIL2, PPME1, PPP1R11, PPP1R14B, PPP2R5E, PPRC1, PRAF2, PRAME, PRC1, PRDX4, PRDX6, PRIM1, PRKCSH, PRMT1, PRMT5, PRMT7, PRORP, PRPF19, PRPF3, PRRC1, PSMA7, PSMC3IP, PSRC1, PTBP1, PTDSS2, PTEN, PTPN2, PTRH2, PTTG1, PUM3, PUS1, PUS7, PWP1, PWP2, PXMP2, PYCR1, QPRT, RAB35, RAB40B, RABEPK, RACGAP1, RACK1, RAD50, RAI14, RANBP1, RBBP7, RBCK1, RBM10, RBM34, RBM4, RBMX, RCN1, RECQL4, REXO2, RFC3, RFC4, RFC5, RFNG, RFXANK, RGS12, RHOBTB3, RHOT2, RIDA, RNASEH1, RNASEH2A, RNF113A, RNF24, RO60, RPL10A, RPL12, RPL13, RPL14, RPL28, RPL36A, RPL36AL, RPL4, RPL7A, RPLP1, RPP30, RPP40, RPS15A, RPS17, RPS19, RPS2, RPS21, RPS3, RPS7, RRM1, RRM2, RRN3, RRP1B, RRP9, RSL1D1, RTRAF, RUVBL1, RUVBL2, SAC3D1, SAP30, SART1, SCAP, SCD, SCO2, SDHA, SDR39U1, SEC14L1, SEC24C, SECISBP2, SERPING1, SET, SETD5, SF3B3, SFXN1, SGF29, SGSM3, SHMT2, SHQ1, SIGMAR1, SINHCAF, SIRT7, SIVA1, SIX3, SKIC2, SKP2, SLC10A3, SLC19A1, SLC1A5, SLC25A10, SLC25A15, SLC25A38, SLC25A5, SLC27A2, SLC37A4, SLC39A4, SLC5A6, SLC67A1, SLC6A8, SLC75A1, SLC7A1, SLC7A5, SLIRP, SLIT1, SLIT3, SMAD3, SMARCB1, SMARCC1, SMARCD1, SMARCD2, SMC3, SMC4, SMURF2, SNRNP200, SNRPA, SNRPB, SNRPD2, SNRPD3, SNRPE, SNRPF, SNTB2, SNUPN, SOCS2, SORD, SOX11, SPAG5, SPRED2, SQLE, SRM, SRPRB, SRRM2, SSR4, SSRP1, ST6GAL1, STAU2, STOML2, SUV39H1, SYNCRIP, TACC3, TAF1D, TASOR2, TBC1D1, TBC1D16, TBC1D5, TBCE, TBL1X, TBL3, TBX2, TCF3, TCP1, TDP1, TECR, TENM4, TENT4A, TENT5A, TEX10, TFB2M, TFDP1, TFDP2, TFIP11, THEM6, THG1L, THUMPD1, TIMELESS, TIMM10, TIMM17B, TIMM23, TIMM44, TIMM8A, TIMM9, TK1, TKT, TMEM131L, TMEM132A, TMEM161A, TMEM185B, TMEM258, TMEM97, TNFRSF10B, TNFRSF1A, TNIP1, TOMM40, TOP1, TOP2A, TP53I11, TPI1, TPM4, TPX2, TRAF2, TRAP1, TRIAP1, TRIM28, TRIP13, TRMT1, TRMT2A, TROAP, TSPAN8, TSPO, TST, TTC27, TTF1, TTI1, TTI2, TTLL12, TUBB6, TUBGCP3, TUFM, TULP3, TWIST1, TXN2, TXNL4A, TYMS, U2AF1, U2AF2, UBAP2, UBAP2L, UBE2D3, UBE2G2, UBE2I, UBE2K, UBE3B, UBN1, UCK2, UCKL1, UFSP2, UMPS, UNG, UQCRC1, URI1, USP10, USP13, USP16, USP3, USP32, USP39, USP7, USPL1, UTP14A, UTP25, UTP3, UVRAG, UXT, VARS1, VDAC2, VGLL4, VIP, VPS37B, VSIG4, WARS2, WDR12, WDR3, WDR46, WDR74, XPC, XRCC1, XYLT2, YARS2, YEATS2, YIPF2, YJU2, YTHDF1, YY1AP1, ZBED5, ZC3H14, ZC4H2, ZGPAT, ZMAT4, ZNF133, ZNF239, ZNF263, ZNF395, ZNF408, ZNF500, ZNF536, ZNF544, ZNF562, ZNF671, ZNF692, ZNF764, ZNF84, ZPR1, ZWILCH, ZWINT

Column: 1476-4598-12-70-S2.xlsx-DePreter_14_Up-Gene_ID
Genes (917): A2M, A4GALT, AAAS, AAMDC, ABCA8, ABCB6, ABLIM1, ACACB, ACAP1, ACKR1, ACP5, ACP6, ACSBG1, ACSM5, ACTN4, ADAM23, ADAMTS1, ADAP1, ADARB1, ADCY3, ADGRB1, ADGRD2, ADH1B, ADIRF, ADISSP, ADM, ADRA2C, AEBP1, AEN, AGAP2, AGPAT2, AHNAK, AKAP13, AKR1C3, ALDH1A2, ALLC, AMN, AMT, ANG, ANGPTL4, ANGPTL7, ANKRD2, ANKRD36B, ANXA1, ANXA11, ANXA2, AP3B1, APOBEC3G, APOD, APOL1, APOL2, APOL3, APRT, ARAP1, ARFGAP1, ARG1, ARHGAP15, ARHGAP17, ARHGAP19, ARHGAP45, ARHGDIA, ARHGEF1, ARHGEF10, ARHGEF15, ARHGEF6, ARID5A, ARID5B, ARMC6, ARMC9, ARVCF, ASB6, ASGR2, ASPA, ATF3, ATF5, ATG2A, ATOSB, ATP10B, ATP1A2, ATP8B1, ATXN2L, AVPI1, AXL, B4GALT1, B4GALT4, B4GALT7, B9D1, BACE2, BAG3, BBC3, BCAS1, BEST1, BIN3, BORCS6, BRF1, BRWD1, BST2, BTN3A1, C11orf24, C1QA, C1R, C1S, C2, C2CD2, C3, C7, C9orf78, CABP1, CACNA1A, CADM4, CALCA, CALCB, CALD1, CAPN3, CARD10, CASP9, CAVIN1, CAVIN3, CBR1, CC2D1A, CCDC106, CCDC22, CCDC71, CCDC9, CCL2, CCN1, CCN2, CCND2, CCND3, CD151, CD248, CD2BP2, CD7, CD70, CD74, CD79A, CD79B, CDC42BPA, CDH15, CDH19, CDH4, CDK10, CDKN1A, CDKN2A, CDKN2B, CEBPB, CEBPD, CEBPE, CELF3, CEND1, CENPO, CFAP410, CFD, CFH, CFHR4, CFI, CFLAR, CGA, CH25H, CHPF, CHPF2, CHRNA2, CHRNB2, CHST8, CIDEB, CIZ1, CLCC1, CLCN7, CLEC3B, CLPTM1, CLU, CNN1, CNPY3, CNPY4, COL11A2, COL14A1, COL16A1, COL5A3, COL7A1, COL9A3, COPZ2, CORO7, CORT, CPEB1, CPNE7, CRABP2, CRH, CRISPLD2, CRLF1, CRP, CRYAB, CSF1, CSF3, CSNK1D, CSPG4, CTDSP1, CTDSPL, CTSO, CXCL14, CXCL2, CYP11B2, CYP1B1, CYP4F12, DAB2, DAPK3, DAXX, DCN, DDX27, DDX31, DDX60, DEDD, DELE1, DENND2B, DHRS12, DHRS3, DHX34, DKKL1, DLG4, DMPK, DNAJB1, DNAJC4, DNM1, DOHH, DOK1, DOK2, DPEP3, DTX3, DUSP3, DUSP5, DUSP8, DYNC2I1, DYRK1B, E2F1, ECHDC2, EFEMP1, EFEMP2, EFNB1, EGFL7, EGFR, EGLN2, ELAVL3, EMD, EMILIN1, EML3, EMP1, EMP2, EMP3, ENDOD1, ENG, ENO3, EPHB4, EPHX1, EPN1, EPS8L1, ERBB3, ERP44, ESRP2, ESRRA, ETV4, EVX1, FADS3, FAM114A1, FAM3A, FAS, FBLN2, FBN1, FBXO2, FBXW12, FDXR, FERMT2, FGF18, FGFR1, FGFR2, FGL2, FILIP1L, FKBP11, FKBP2, FKBP8, FLII, FLNA, FLNB, FLRT2, FMNL1, FMO2, FMOD, FOLR2, FOSL2, FOXC1, FOXJ1, FOXO1, FOXO4, FOXP3, FRMD4A, FST, FSTL3, FURIN, FUT5, FUT7, FUZ, FXR2, FXYD1, FXYD2, FZR1, G6PC3, GAA, GADD45B, GALT, GANAB, GAS2L1, GAS7, GBP1, GBP2, GDF15, GGT5, GIT1, GK, GLP1R, GMPS, GNAI2, GNB3, GNL1, GOLGA2, GOLIM4, GP1BB, GPC1, GPC3, GPM6B, GPR107, GPR162, GPR17, GPR25, GPR27, GPX3, GRB14, GRIK5, GRIN1, GRIP2, GRWD1, GSDMD, GSK3A, GSK3B, GSN, GSTT1, H2AC6, HAMP, HAUS5, HCFC1R1, HCN2, HDAC7, HDLBP, HEPH, HHAT, HIPK2, HK2, HLA-DMA, HLA-DPA1, HLA-DRB1, HNRNPUL2, HOXB3, HOXC8, HPGD, HR, HRH3, HS1BP3, HSD17B14, HSF4, HSPA6, HSPG2, HTRA1, IBSP, ICAM3, ICOSLG, ID3, IDI1, IFI27, IFI44, IFI44L, IFITM1, IFITM2, IFITM3, IFT122, IGF1, IGF2, IGFALS, IGFBP4, IGFBP5, IGFBP6, IGFLR1, IGSF9B, IKBKB, IKBKG, IL13RA1, IL1R1, IL1RN, INF2, INHBA, INSIG1, IPPK, IQCC, ISG15, ITGA6, ITGA7, ITGAL, ITGB4, ITGB7, ITGB8, ITIH5, ITPR3, ITSN1, KANK2, KANK3, KCNA6, KCNQ1, KCNS1, KCTD12, KIF1A, KIF1C, KIFC3, KLF2, KLF4, KLF5, KLF9, KLHL21, KLHL3, KNOP1, KPLCE, KRT8, L1CAM, LAGE3, LAMA2, LAMB2, LDB3, LEPROT, LHB, LILRB3, LIMCH1, LIME1, LIMS2, LMNA, LMTK1, LPCAT4, LPIN2, LRCH4, LRP3, LTA, LTB4R, LTB4R2, LTBP3, LTBP4, LUM, MAFF, MAGEA1, MAGEA10, MAGEA11, MAL, MAMLD1, MAP1A, MAP1B, MAP1S, MAP2K3, MAP4, MAP4K1, MAP6D1, MAPK12, MAPK8IP2, MAPK8IP3, MAPKAPK2, MAPRE3, MAT1A, MATK, MBD2, MBP, MDFI, MED12, MEF2D, METRN, MEX3D, MFAP2, MFGE8, MIA, MICALL2, MIER2, MLXIPL, MMP14, MMP19, MMP2, MOCS1, MORN1, MOSPD3, MPZ, MRC2, MRPL28, MRPS34, MRTFA, MSI1, MT1E, MT1F, MT1H, MT1HL1, MT1X, MT2A, MT3, MTR, MUC1, MUC5AC, MUC8, MVD, MX1, MX2, MXRA8, MYBPC3, MYH9, MYL10, MYL9, MYO6, MYO9B, MYOF, MYOT, NAB2, NABP2, NAGLU, NBL1, NBN, NCAPH2, NCOR2, NDRG2, NDST1, NECTIN2, NEFH, NFATC4, NFIC, NFKBIA, NHLH2, NIBAN1, NLGN3, NME4, NNMT, NOD1, NOL6, NOTCH1, NPEPL1, NPFFR1, NPR1, NPR2, NR0B1, NR2F2, NR4A1, NR4A2, NR4A3, NRIP2, NRN1, NRXN1, NRXN3, NT5C, NTHL1, NUP93, OCEL1, OGFR, OLFML3, OTUB1, OXCT2, PA2G4, PAF1, PAK4, PALLD, PALM2AKAP2, PAMR1, PAOX, PARD6A, PBX2, PCDH9, PCSK5, PCYT1B, PDCD1, PDE4A, PDE8A, PDGFB, PDGFRA, PDGFRL, PDLIM4, PDPK1, PDZRN3, PENK, PER1, PFKL, PGGHG, PHF1, PHGDH, PICK1, PIDD1, PIEZO1, PIM1, PITPNC1, PITX3, PKMYT1, PLAAT3, PLAAT4, PLAU, PLAUR, PLCD1, PLCE1, PLCH2, PLD2, PLEC, PLEK, PLLP, PLOD3, PLP1, PLPP3, PLPPR2, PLSCR3, PLTP, PMEPA1, PMM2, PMP2, PNKP, PNMA3, PNPLA2, POLG, POLR2L, POMT2, POU6F1, PPAN, PPARD, PPL, PPME1, PPP2R5B, PPP6R1, PPT2, PRAME, PRELP, PRRC2A, PRRX2, PRSS23, PRX, PSD, PSEN2, PSME1, PTAFR, PTCRA, PTGDS, PTGER1, PTGES, PTGES2, PTMS, PTPA, PTPN6, PTPRZ1, PTX3, PUS1, PVR, PXDC1, RAB31, RAB3IL1, RAB5C, RANBP3, RARA, RARRES2, RBCK1, RBM17, RCN1, RDH16, RECQL4, RELN, REM1, REST, RFX2, RGL1, RGP1, RGS11, RGS16, RHAG, RHBDF1, RHOG, RIN1, RIPK4, RIPOR1, RNASE1, RNF121, RNF167, RNF19A, RNPEPL1, ROM1, RPS6KB2, RUNX1, RXRA, S100A10, S100A4, S100A6, S100B, S1PR4, SAMHD1, SASH1, SCAMP2, SCARA3, SCNN1A, SCO2, SDC4, SDK2, SELPLG, SEMA3B, SEMA6C, SERPINA3, SERPINF1, SERPING1, SERTAD2, SETD1A, SFRP4, SFTPC, SFXN3, SH2B1, SH3BGRL3, SH3PXD2A, SHARPIN, SIGLEC7, SIRT2, SIRT5, SKAP2, SLC12A9, SLC15A3, SLC25A10, SLC35C1, SLC35D2, SLC38A12, SLC39A8, SLC4A7, SLC50A1, SLC67A1, SLC6A8, SLC7A8, SMAD6, SMO, SMOX, SNAPC2, SNCA, SNPH, SNTB2, SOCS3, SOD3, SOX10, SP100, SP110, SPAG8, SPDEF, SPHK2, SPOCK2, SPON2, SPTBN1, SPTBN4, SQSTM1, SRCAP, SRPX, SRPX2, SRRM2, SSNA1, SSPN, SST, ST3GAL4, ST6GAL1, ST6GALNAC2, STAR, STARD13, STARD3, STAT6, STBD1, STC1, STC2, STK11, STOM, STX4, SUN2, SYDE1, SYNGR1, SYNGR2, SYNJ2, SYNPO, SYT5, TAC3, TACC1, TAF15, TASL, TBKBP1, TBL1X, TBX2, TBXA2R, TCAP, TCF15, TCIRG1, TCOF1, TECR, TENM4, TENT5A, TERT, TFAM, TFAP2A, TFDP2, TFE3, TFPI, TFR2, TGFBI, TGFBR3, TGIF2, THAP3, THBD, THBS1, THBS3, THBS4, THOC1, THY1, TIMP3, TK2, TLE2, TLX2, TM7SF2, TMC6, TMEM109, TMEM121, TMEM140, TMEM214, TMEM59L, TMEM63A, TMEM92, TNFRSF10B, TNFRSF12A, TNFRSF13B, TNFRSF14, TNFRSF1A, TNFRSF1B, TNIP1, TNPO2, TNRC6B, TNS1, TNS4, TNXB, TP53I11, TPBG, TPCN1, TPM4, TPMT, TPP1, TPPP, TPSAB1, TRADD, TRAPPC9, TRIM17, TRIM3, TRMT2A, TRMT61A, TRMU, TRPC4AP, TRPV6, TSC22D4, TSPAN4, TSPAN8, TSPO, TSPYL2, TST, TTC1, TTC38, TTLL3, TUBA4A, TULP3, TUT1, TWF2, TXNRD2, UBA7, UBAP2L, UBE2G2, UBTF, UCN, UGCG, UNC119, UNC45A, USF2, USP32, USP36, USP5, VAMP5, VCX2, VEGFB, VGF, VPS11, VPS37B, VPS37C, VPS4A, VSIG4, VSTM4, WARS1, WDR46, WIPI1, WLS, WNT10B, WNT11, XAF1, XPC, XYLT2, YBX3, YIF1A, ZCCHC24, ZDHHC14, ZFP36, ZFTRAF1, ZGPAT, ZMIZ2, ZNF205, ZNF219, ZNF384, ZNF44, ZNF444, ZNF536, ZNF580, ZNF592, ZNF671, ZNF787, ZNHIT2, ZSWIM8, ZYX

Column: 1476-4598-12-70-S2.xlsx-DePreter_23_Up-Gene_ID
Genes (922): A4GALT, AAAS, ABCB6, ABCB7, ABCC4, ABLIM1, ABTB2, ACAP1, ACD, ACOT9, ACP1, ACP6, ACSF2, ACTR5, ACY1, ADAM23, ADAMTS3, ADAP1, ADCY3, ADGRA3, ADGRB1, ADISSP, ADK, AEN, AGPAT2, AHCY, AHSA1, AHSP, AIFM1, AKAP8L, AKR1C3, ALAS2, ALDH18A1, ALDH5A1, ALDH7A1, ALDOA, ALDOB, ALG9, ALK, ALPK1, AMH, AMN, AMPH, ANAPC1, ANAPC15, ANG, ANGPTL4, AOC3, AOX1, AP3B1, APEX1, APOA1, APRT, AQP6, ARAP1, ARC, ARHGAP32, ARHGAP4, ARHGEF1, ARHGEF10, ARMC6, ARMC9, ASB13, ASCC1, ASCL1, ASIC4, ASPH, ASS1, ATF5, ATG4B, ATP13A1, ATP1B3, ATP5F1C, ATP5MC1, ATP5MC2, ATXN3, AURKA, AURKB, B4GALT3, B4GALT4, B4GALT7, B9D1, BACE2, BAMBI, BARD1, BCHE, BCKDK, BEGAIN, BEST1, BLM, BLOC1S1, BMP7, BOP1, BORCS6, BRD9, BRPF1, BRWD1, BSG, BTG3, BYSL, C19orf53, C1orf35, C2CD2, C2CD2L, C8orf33, CABP1, CACTIN, CACYBP, CAD, CADM4, CAMKK2, CAMKV, CBR1, CBS, CCDC106, CCDC22, CCDC51, CCDC85B, CCDC9, CCNB1, CCNB1IP1, CCNB2, CCNF, CCT4, CCT5, CCT7, CD14, CD248, CD70, CDC25A, CDC37, CDC42EP3, CDC45, CDCA4, CDK10, CDK2AP2, CDKN3, CDT1, CEBPE, CEND1, CENPA, CENPF, CENPM, CENPN, CENPO, CENPU, CGGBP1, CHAF1A, CHEK1, CHL1, CHPF, CHRNB2, CHST8, CHTOP, CKAP4, CKB, CKMT2, CLCN7, CLK2, CLN3, CLNS1A, CLPB, CLPTM1, CNIH4, CNPY4, COCH, COL9A3, COX15, COX7C, COX8A, CPA1, CPNE7, CRABP2, CRLF1, CRTC1, CS, CSF3, CSK, CSNK2A1, CSRP2, CTH, CTSD, CUX2, CXCR4, CYFIP1, CYP2E1, CYP3A7, DAPK3, DAXX, DCAF8, DCPS, DCTD, DCTPP1, DCXR, DDX1, DDX10, DDX11, DDX23, DDX27, DDX39A, DDX3Y, DDX54, DGLUCY, DHCR7, DHFR, DHX32, DHX34, DIAPH1, DIMT1, DKC1, DKKL1, DLGAP4, DMAC2L, DNAJB1, DNAJC4, DNPH1, DOHH, DOK1, DOK2, DPAGT1, DSCC1, DUSP2, DUSP4, DYRK1B, E2F1, E2F3, E4F1, EBP, ECD, EHD1, EHMT2, EIF1AY, EIF2B2, EIF2S1, EIF2S2, EIF3B, EIF3E, EIF3F, EIF3H, EIF4A1, EIF4G1, EIF5A, ELAVL3, ELK1, EMD, EMILIN1, EML3, EMP3, ENO3, ENTR1, ENY2, EPHB4, EPS8L1, ERLIN1, ERN2, ESPL1, ETV1, ETV4, EXO1, EXOSC5, F12, F8, FABP1, FABP6, FAH, FAHD2A, FAM13A, FAM162A, FAM174C, FAM3A, FARP1, FBL, FBP1, FBXO17, FDX1, FERMT2, FEV, FEZ1, FGA, FGG, FIP1L1, FJX1, FKBP11, FKBP4, FLNA, FLNB, FOSL2, FOXC1, FOXJ1, FOXM1, FPGS, FSTL3, FURIN, FUS, FUT9, FUZ, FZD2, FZD7, GAK, GAL, GANAB, GAPDH, GART, GCAT, GCHFR, GDAP1L1, GEMIN4, GFOD1, GFRA2, GFUS, GINS1, GINS2, GIPC1, GJD2, GK, GLA, GMDS, GMPPA, GMPS, GNG4, GNL1, GP1BB, GPAA1, GPM6B, GPR19, GPR27, GRIN1, GRIP2, GRPEL1, GRWD1, GSPT1, GSS, GSTA1, GSTO1, GTF2E2, GTPBP1, GTPBP6, GTSE1, H1-0, H1-10, H1-3, H2AX, HAUS3, HAX1, HBB, HCCS, HCFC1, HDAC7, HDGF, HDLBP, HEMK1, HGH1, HHAT, HIP1R, HIRIP3, HK2, HMBS, HMGA1, HMGB3, HMGCS2, HMGN1, HNRNPA0, HNRNPH3, HNRNPU, HNRNPUL2, HOXB3, HOXD11, HOXD3, HOXD4, HOXD9, HPGD, HR, HRH3, HSD17B7, HSP90B1, HSPA14, HSPA4, HSPA6, HSPB2, HSPBP1, HSPD1, HSPE1, HTT, HYAL2, IBSP, ICOSLG, IDH2, IDI1, IFRD2, IGFBP2, IGSF9B, IL1RN, IMPA2, IMPDH2, INF2, INPP5E, ISOC2, ITGA2B, ITGA6, ITIH5, ITSN1, JPT1, KANK3, KATNB1, KCNF1, KCNK1, KDM5D, KIF14, KIF15, KIF18B, KIFC1, KIFC3, KLHDC4, KNOP1, KPLCE, KRI1, KRT8, KXD1, KYNU, LAPTM4B, LAS1L, LDHA, LDHB, LGTN, LHB, LILRB3, LIMCH1, LIME1, LMO3, LPIN2, LRFN4, LRP3, LSM3, LTA, LTA4H, LTB4R, LTB4R2, LTBP3, LTBP4, LUC7L, LY6H, LYRM4, LYVE1, MACROD1, MAEA, MANF, MAOB, MAP1S, MAP2, MAP6D1, MAPK12, MAPKAPK2, MARK1, MAZ, MCCC2, MCF2, MCM2, MCM4, MCM5, MCM6, MCTS1, MDFI, MDK, MED12, MED25, METTL1, METTL18, MGMT, MGST3, MIA2, MINK1, MIS18A, MKI67, MLST8, MPG, MPHOSPH6, MPPE1, MPST, MRC2, MRPL12, MRPL16, MRPL18, MRPL23, MRPL28, MRPL39, MRPL4, MRPL57, MRPS16, MRPS18A, MRPS2, MRPS30, MRPS34, MRPS35, MSI1, MT1F, MT1H, MT1HL1, MT2A, MTARC1, MTCH2, MTHFD1, MTHFD2, MTHFS, MTX1, MUC8, MVD, MVK, MYBL2, MYCN, MYDGF, MYL10, MYRF, NAB2, NADSYN1, NAP1L2, NAP1L4, NAT10, NAT9, NCAN, NCAPD3, NCAPG, NCAPH2, NCOR2, NDUFA9, NDUFAF3, NDUFS2, NDUFS6, NECTIN2, NEIL1, NELFA, NETO2, NFATC3, NFATC4, NFIB, NFKBIB, NHLH2, NHP2, NINJ1, NIT2, NME4, NMU, NOL6, NOP14, NOP53, NOTCH1, NPFFR1, NPM1, NPR3, NPTX1, NR0B1, NRIP1, NRIP2, NSD2, NSDHL, NSMAF, NTAQ1, NTHL1, NUBP2, NUDT21, NUDT3, NUP210, NUP37, NUP62, NUP93, NUSAP1, NXN, NXT1, ODC1, OGDHL, OGFOD2, OGFR, ONECUT2, OTUB1, P2RX5, P3H4, PA2G4, PAAF1, PABPC1, PABPC3, PAF1, PAFAH1B3, PAICS, PAK4, PARD6A, PARP16, PCBP2, PCCB, PCOLCE, PCYT1B, PDAP1, PDCD1, PDGFB, PDGFRA, PDHA1, PDIA5, PDLIM4, PDXK, PELP1, PES1, PFAS, PFDN1, PFKL, PFKP, PGK1, PHACTR2, PHGDH, PIDD1, PIEZO1, PIMREG, PITPNC1, PKMYT1, PLAAT2, PLCD1, PLCE1, PLCXD1, PLIN3, PMAIP1, PNKP, PNMA3, POFUT2, POLA2, POLD1, POLR2H, POLR3D, POLR3K, POMT2, POPDC3, POU2F2, POU3F2, PPA1, PPA2, PPAN, PPEF1, PPFIBP1, PPIL2, PPP1R14B, PPP2R1B, PPRC1, PQBP1, PRB3, PRDX4, PRDX6, PRIM1, PRKCSH, PRMT1, PRMT5, PRPF3, PRRC1, PRRC2A, PRSS12, PSMD8, PSMG1, PSRC1, PTCD3, PTGES2, PTMS, PTPA, PTTG1, PTX3, PUM3, PVR, PWP1, PWP2, PYCR1, QPRT, QSOX1, QTRT1, RAB3IL1, RAB5C, RABEPK, RAI14, RANBP1, RANBP3, RBM4, RBM41, RBMS3, RBMX, RCN1, RECQL4, REST, RET, REXO2, RFC3, RFC4, RGS12, RHOT2, RIN1, RNASET2, RNF113A, RNF121, RNF126, RNF19A, RNF24, RNPEPL1, RPL10, RPL13, RPL13A, RPL14, RPL18, RPL36A, RPL9, RPLP0, RPP30, RPP40, RPS11, RPS2, RPS21, RPS3, RRBP1, RRM1, RRP1, RRP9, RTEL1, RTRAF, S100A8, SCAP, SCARB1, SCD, SCN5A, SDC4, SDHA, SDR39U1, SEC13, SELE, SEMA6C, SERPING1, SFTPC, SGF29, SGSM3, SH3GL3, SH3PXD2A, SHMT2, SHPK, SIGMAR1, SINHCAF, SIRT5, SIVA1, SIX3, SIX5, SKIC2, SKP2, SLC10A3, SLC19A1, SLC1A2, SLC1A5, SLC25A10, SLC25A15, SLC25A22, SLC25A3, SLC25A38, SLC25A5, SLC25A6, SLC27A2, SLC2A8, SLC35C1, SLC37A4, SLC39A1, SLC39A4, SLC4A7, SLC50A1, SLC6A8, SLC75A1, SLC7A1, SLC7A5, SLIT1, SLIT3, SMAD3, SMARCB1, SMARCD2, SMOX, SNAPC2, SNRNP70, SNRPE, SNRPF, SNU13, SNUPN, SOCS3, SOD3, SOWAHC, SOX11, SP140L, SPDEF, SQLE, SRC, SRCAP, SRF, SRPRA, SRPRB, SSNA1, SSR2, SSR4, ST6GAL1, STAR, STARD3, STARD7, STC1, STC2, STIP1, STK11, SYNCRIP, TAC1, TACC3, TAF13, TAF1D, TARS2, TBC1D1, TBCD, TBCE, TBL1X, TBL3, TBX2, TCF15, TCF25, TCF3, TDP1, TELO2, TENM4, TENT4A, TENT5A, TERT, TFDP2, TGFBI, TGIF2, THAP3, THBS1, THBS4, THG1L, TIMM10, TIMM17B, TIMM44, TIMM8B, TK1, TKT, TLX2, TM7SF2, TMED9, TMEM100, TMEM132A, TMEM135, TMEM161A, TMEM214, TMEM59L, TMEM92, TMEM97, TNFRSF10B, TNFRSF14, TNFRSF21, TNS4, TOMM40, TP53I11, TPBG, TPCN1, TPD52L1, TPM4, TPRA1, TRADD, TRAF2, TRAF4, TRAFD1, TRAP1, TRH, TRIAP1, TRIM28, TRIP13, TRMT2A, TRMT61A, TRMU, TROAP, TRPC4AP, TSC22D4, TSPAN5, TSPAN8, TST, TTLL12, TUBB6, TUFM, TUT1, TWF2, TWIST1, U2AF1, UBE2I, UBE2K, UCK2, UCKL1, UGT2B15, UNG, USP7, UTP14A, UTP25, VARS1, VDAC2, VGF, VGLL4, VIP, VPS37B, VSIG4, WASF3, WDR12, WDR62, WDR74, WDR77, WIZ, WLS, XRCC1, YARS2, YBX3, YIF1A, YJU2, YY1AP1, ZBED5, ZC4H2, ZMAT4, ZNF219, ZNF232, ZNF358, ZNF536, ZNF574, ZNF692, ZNF76, ZNF771, ZNF84, ZPR1
